Source: Rummagene, which extracts columns of genes from supplementary tables. Genes are given as human symbols even where the study used another organism, and not in the table's order.

Genes (5): TRPV2, DOK3, NDRG4, APOA5, NINJ2
Column: srep14466.nxml--Gene
Caption: in the DNA methylation status from children (CNBS) who have grandmother’s with high BLL. (**Table 1**)  Table showing a list of 6 genes/CpG clusters which show Pb dependent change in DNA methylation status in CNBS exposed in-utero to high BLL (high BLL MNBS)NDRG4NINJ2TRPV2DOK3APOA5Enhancer

Paper: PMC4586440
